Gene lists read by software from the paper's tables and supplementary files (Rummagene). Names were converted to human gene symbols, whatever the organism studied; row order is not kept.

Genes (10): ABCB1, CDA, DCK, NOS3, NT5C3A, RRM1, RRM2, RRM2B, SLC22A12, SLCO1B1
Column: 13643_2019_1011_MOESM2_ESM.docx-0-Gene
Caption: The final compilation of genes identified in these analyses included the following SNPs: SLCO1B1 (rs**2**)  Genes and drugs. (DOCX 25 kb)

Paper: PMC6499963
